Source: Rummagene, which extracts columns of genes from supplementary tables. Genes are given as human symbols even where the study used another organism, and not in the table's order.

Genes (38): ATG12 ATG16L1 ATG3 ATG5 ATG7 BIRC2 BIRC3 IKBKB IKBKG IL6 IL6R IRAK4 JAK1 JAK2 LY96 MAP3K7 MYD88 NCOA1 NOD2 POU2F1 PPARG SLC22A4 SRC STAT3 STAT5A STAT5B STX7 STX8 TICAM1 TLR4 TLR9 TRAF1 TRAF3 TRAF6 UBE2N UBE2V1 UBE2V2 VTI1B
Column: 13099_2019_312_MOESM2_ESM.xlsx-CD-Unnamed_0; 13099_2019_312_MOESM2_ESM.xlsx-CD-Unnamed_3; 13099_2019_312_MOESM2_ESM.xlsx-CD-Unnamed_6; 13099_2019_312_MOESM2_ESM.xlsx-CD-Unnamed_10; 13099_2019_312_MOESM2_ESM.xlsx-CD-Unnamed_12
Caption: score has provided, for each phenotype and its sub-phenotypes, a ranked list (Additional file **2**)  Additional file 2. The ranked proteins associated with each IBD phenotype and sub-phenotype after centrality analysis, in their respective sheets

Genes (33): BET1 CABIN1 CD80 CD86 CTLA4 FAS FASLG FOS FOXP3 GOSR1 IL2 IL2RA IL4 IRF4 JUN JUNB JUND MAPK8 MEF2D NAPG NFATC2 NKX2-3 PPP3CA PPP3R1 STX12 STX3 STX5 STX6 STX7 STX8 VTI1A VTI1B YKT6
Column: 13099_2019_312_MOESM2_ESM.xlsx-UC-Unnamed_0; 13099_2019_312_MOESM2_ESM.xlsx-UC-Unnamed_3; 13099_2019_312_MOESM2_ESM.xlsx-UC-Unnamed_6; 13099_2019_312_MOESM2_ESM.xlsx-UC-Unnamed_10; 13099_2019_312_MOESM2_ESM.xlsx-UC-Unnamed_12

Genes (37): BIRC2 BIRC3 FXN HMGB1 IKBKG LSM10 LSM3 LSM6 LSM7 LY96 LYRM4 MAP3K7 MYD88 NKX2-3 NOD2 PRPF8 SLC22A4 SNRNP70 SNRPB SNRPC SNRPD1 SNRPD2 SNRPD3 SNRPE SNRPF SNRPG STX7 STX8 TICAM1 TIRAP TLR4 TRAF3 TRAF6 UBE2N UBE2V1 UBE2V2 VTI1B
Column: 13099_2019_312_MOESM2_ESM.xlsx-B1-Unnamed_0; 13099_2019_312_MOESM2_ESM.xlsx-B1-Unnamed_3; 13099_2019_312_MOESM2_ESM.xlsx-B1-Unnamed_6; 13099_2019_312_MOESM2_ESM.xlsx-B1-Unnamed_10; 13099_2019_312_MOESM2_ESM.xlsx-B1-Unnamed_12

Genes (34): ADIPOQ AR ATG10 ATG12 ATG14 ATG16L1 ATG3 ATG4B ATG5 ATG7 BECN1 CD36 CHUK CIBAR2 FABP4 GABARAP GABARAPL1 GABARAPL2 IKBKB LEP LPL MAP1LC3B NCOA1 NCOA2 NCOR1 NCOR2 NFKB1 NKX2-3 NR3C1 PIK3C3 PIK3R4 PPARG PPARGC1A WIPI2
Column: 13099_2019_312_MOESM2_ESM.xlsx-B2-Unnamed_0; 13099_2019_312_MOESM2_ESM.xlsx-B2-Unnamed_3; 13099_2019_312_MOESM2_ESM.xlsx-B2-Unnamed_6; 13099_2019_312_MOESM2_ESM.xlsx-B2-Unnamed_10; 13099_2019_312_MOESM2_ESM.xlsx-B2-Unnamed_12

Genes (32): ARHGDIB BIRC2 CHUK CYBA CYBB CYLD IKBKB IKBKG IRAK1 MAP3K7 MAVS MYD88 NCF1 NCF2 NCF4 NFKB1 NFKB2 RAC1 RAC2 RIGI RIPK1 RIPK2 RNF31 STAT1 TICAM1 TLR4 TNF TNFRSF1A TNFRSF1B TRAF2 TRAF6 UBC
Column: 13099_2019_312_MOESM2_ESM.xlsx-E1-Unnamed_0; 13099_2019_312_MOESM2_ESM.xlsx-E1-Unnamed_3; 13099_2019_312_MOESM2_ESM.xlsx-E1-Unnamed_6; 13099_2019_312_MOESM2_ESM.xlsx-E1-Unnamed_11; 13099_2019_312_MOESM2_ESM.xlsx-E1-Unnamed_13

Genes (34): CD80 CD86 CTLA4 FAF1 FASLG FOS FOXP3 GOSR1 IL2 IL2RA IL4 IRF4 JUN JUNB JUND MAPK8 MEF2D NAPG NFATC2 NKX2-3 NPLOC4 PPP3CA PPP3R1 STX12 STX3 STX5 STX6 STX7 STX8 UFD1 VCP VTI1A VTI1B YKT6
Column: 13099_2019_312_MOESM2_ESM.xlsx-E3-Unnamed_0; 13099_2019_312_MOESM2_ESM.xlsx-E3-Unnamed_3; 13099_2019_312_MOESM2_ESM.xlsx-E3-Unnamed_6; 13099_2019_312_MOESM2_ESM.xlsx-E3-Unnamed_10; 13099_2019_312_MOESM2_ESM.xlsx-E3-Unnamed_12

Paper: PMC6570833
